Paper: PMC6076951
Gene lists read by software from the paper's tables and supplementary files (Rummagene). Names were converted to human gene symbols, whatever the organism studied; row order is not kept.

Column: ECAM2018-9018271.nxml--Unnamed_0
Caption: **Table 2**  MANOVA results for whether the depth vectors of the C0-C10 at the six positions on the three indicators were identicalC0Right & left (Inch, Bar, Cubit)C1C2C3C4C5C6C7C8C9C10
Genes (8): C5, C7, C6, C12orf57, C9, C3, C4A, C2
